Paper: PMC6864306
Gene lists read by software from the paper's tables and supplementary files (Rummagene). Names were converted to human gene symbols, whatever the organism studied; row order is not kept.

Column: main.nxml--Unnamed_0
Caption: EGFR amplification and CDK6 amplification, CDKN2A and CDKN2B deletion, MYBPC3 deletion and PAH deletion (**Table 3**)  Associations between EGFR amplification and SCNAs in other genes (TCGA analysis)DipCDK6CDKN1BCDKN2ACDKN2BESR1LARGE1MYBPC3PAHPARK2
Genes (9): CDK6 CDKN1B CDKN2A CDKN2B ESR1 LARGE1 MYBPC3 PAH PRKN
